Paper: PMC7468341 (part 2 of 2)
Gene lists read by software from the paper's tables and supplementary files (Rummagene). Names were converted to human gene symbols, whatever the organism studied; row order is not kept.

Column: mmc5.xlsx-1199_DEGs_in_BALF_and_CSI-BALF
Caption: in BALF cells and PBMC, respectively (FDR ≤ 0.05, Figures 4A and B, and **Table S4**)  Table S4. Dynamic Gene Regulation Modeling of Core Transcriptional Circuitry in SARS-CoV-2 Infection by iDREM, Related to Figure 4
Genes (1187): AFF4, MARK3, RPS25, AKAP1, ALYREF, BIRC3, RXRA, USF1, SPRYD3, SEC24A, S100A10, SND1, HOMER1, SACK1B, SP2, BTD, FBXO6, RNF149, STX10, TMBIM6, SH3PXD2A, RPL37, CEP250, RAB27B, MIDEAS, RNF144B, MAP3K1, NUP210, KIAA1671, PRSS23, H2AC11, MCM6, IL7R, PPL, STAT6, INTS6, FAM168A, ADPRS, RABGAP1L, RASSF6, AEN, TBC1D14, ACADSB, S100P, MAD2L1BP, CAPN1, GOLGB1, PMAIP1, SLC12A9, CKB, F11R, PHIP, HOOK1, RPL31, ATP2A2, WDR3, IFT70A, EHHADH, MGAT5, FHL2, TMEM87B, HK2, ARL5B, DHRS7, DYNLRB1, CTSD, MAF1, LIFR, HOMER2, RANGAP1, NF1, DYNLT1, MDM4, PAPSS1, DDAH2, PTPN1, NEB, DPYSL3, CYSTM1, ARF3, IK, PDIA6, UBA52, RGL1, CTTN, TTI1, CCDC47, TCF7L2, CHST12, TRIM2, H2AC21, BCL2L1, NECAP1, APLP2, FMNL3, PLEKHJ1, PGD, RICTOR, SETD2, RPL35A, ARID5B, TBC1D9B, CYB5R1, AK4, YWHAH, MINPP1, MYO10, BLOC1S6, GABARAPL1, BRMS1, CTDSP1, BCAP31, PNRC1, ALMS1, TBCC, SH3RF1, EHD1, ANKRD17, SYNJ1, RPL27A, S100A14, FADS1, PLEKHM2, NMT1, STIL, CALR, MED13L, LNX1, BICD1, S100A11, TNFRSF10B, CHPT1, SEC23A, HMGCR, CEBPD, DMD, MAP2K5, ERBB3, ELK4, EEPD1, ISCA1, PKM, OTUD7B, IFT20, TMED3, CFL1, MOV10, SRRT, SYNPO2, REV3L, KLF4, SATB1, LRCH3, FOSL1, MAFG, INHBA, ASS1, LAMTOR1, CXXC1, SAMD9, PTBP1, TMEM43, FARSB, G6PD, SVIL, CEACAM1, H2BC12, SEMA3C, UQCR10, TRIM7, S100A4, HEXIM1, BRAF, BTN2A2, ZDHHC9, KLHDC3, FKBP8, PDIA4, POFUT1, CD2BP2, DYSF, TAOK2, GNPTG, DCTD, RPS7, H2BC21, DLG3, ACTN1, CORO2A, DDX5, DCAKD, CEP170, ZEB1, SIL1, MMGT1, CXCL8, GNS, ZNF644, LGALS9, GCA, HNRNPL, PLAU, FANCD2, SEC61B, CDC42BPA, ABCC3, PPP1R10, RPS24, EMB, MLLT3, RPL5, DHX30, ACTR1B, HIPK3, PRPF40A, CKS2, TKT, SEC24C, NIPBL, VASH1, TJAP1, DCAF11, ARF5, CWF19L2, GDI1, SPRY2, NPC1, ZNF79, DCBLD1, PFKP, PTMS, FKBP9, REEP5, MYH10, FN3KRP, NUDT9, RPS3A, PHB1, NOL6, S100A16, TTLL5, UTP15, TSC22D4, MDM2, FLNA, LAMTOR5, ATP1A1, LGALS3BP, IFT56, LMBR1, PTGS2, PDLIM7, FNBP4, ESYT1, SERINC3, PDXK, RAB11FIP4, SYNPO, CFTR, XRN1, RPS28, IMPDH1, FRS2, BAG3, COBL, CCPG1, AGR2, PCLO, APOL2, EPHX1, KARS1, FAM13A, BTBD2, LCORL, RPS6KA4, YTHDC1, CDC73, H4C9, PACS2, DAB2IP, PEBP1, MAL2, SEL1L, SEMA3A, CHML, SNX25, CORO1C, ARL6IP1, SLAMF7, BST2, NUCB1, RPS6KA3, SRP14, FNIP1, MAFF, GFPT1, M6PR, POLDIP2, TAF4B, SLC7A2, HADH, GMEB1, GALNT1, SOX4, IFNGR1, RPL30, MCFD2, HYOU1, PARVA, UQCRQ, COPA, COBLL1, ZNF473, PIK3R3, USP46, TMED4, ALOX5, TUBGCP2, ARHGEF3, BBS9, CWF19L1, TRAM1, IFITM3, LONRF3, LPCAT2, CYB5R3, KRT7, MLPH, RHOBTB3, AMBRA1, RBM3, SGK1, GCC1, PPP1R13L, NFAT5, ITGB1, HELB, NAMPT, SEMA6A, TOM1, ARHGAP11A, NCEH1, MRPS31, GNB1, CHMP1B, RIC8A, TGIF1, P4HB, GNA13, SLC15A4, DNAJB2, PLS1, MSI2, TMED10, ATOSA, ANP32B, RTN4, NHERF2, S100A2, PSMD3, PPP1R9A, VMP1, MBNL2, NUP160, POLR3K, MED12, ACBD5, ANKRD50, DDX41, RASSF9, SNRNP200, ANXA11, AMZ2, GRAMD1C, BANF1, BCKDK, AFAP1, ZFYVE21, USP22, PKD2, MTDH, PALMD, KPNA5, GALC, CMBL, ERGIC1, CALU, BHLHE40, BRWD3, USF2, FAM133B, ACVR1, STX19, ITGA2, FASTK, EXD2, NFE2L1, NCOA3, ABCA1, H1-4, ATMIN, TSPAN3, CFH, NPLOC4, KANK1, TK2, LIMS1, KPNA1, UBE2Z, SKA3, NRP1, STON2, HBEGF, TPT1, MAP2K2, PRRC2C, MYO1C, BCOR, WIPI1, SIPA1L1, GCH1, LFNG, FAU, NDUFA6, PBX1, TXNRD2, FKBP5, ZBTB20, HELZ, RYBP, PTPN13, BECN1, EEF1A1, EPC2, SPRED2, RFX5, PARD3, DBNL, CTSA, NECAP2, RPS18, MBD5, POU2F1, OGFR, LMNA, H1-2, BAIAP2L1, NCAPD2, SIRT2, TNFSF10, CXCL1, LRPAP1, SERPINB5, RPS4X, LRP10, ARAP1, COX6B1, CAP1, STT3B, GRAMD1A, FAM3A, ASH1L, SENP5, HGS, NR4A2, EREG, SIX1, PHF21A, IPO11, ISG15, HES1, SH3D19, TRIM16, SUMF2, SACK1D, CEP68, STMN1, FBL, RNH1, NDUFAB1, VKORC1L1, ELL2, ATP2B1, INF2, ARHGAP32, ABCB10, COMMD6, NCK2, OXCT1, RPS5, OSTM1, UNC45A, STK10, SPG7, SH3GLB2, STK25, MBD1, INTS1, RPL13A, ZNF33A, VAMP5, ITGA5, KSR1, STOM, PDCL3, MECOM, RRBP1, BAZ2B, CCT7, CNOT4, RPL15, WDR1, RPL22L1, CXXC5, NEK9, MZT2B, CD47, KIF21A, HLA-DRB1, TSC2, ABCG1, F3, APEH, MNT, MTPN, PLAT, RPL7A, RSF1, KMT2A, NDUFV1, PLEKHA5, PLBD2, SPECC1, SERPINB1, RPS27L, KXD1, RPS20, FLOT2, WAC, EPB41L1, WDR13, RPS11, NEBL, SRRM1, RSAD2, MCOLN1, RRM1, SLC16A3, PKP4, HLA-A, IFI16, AMIGO2, RPL13, SLC43A3, PLEKHA3, ZNF292, CEACAM6, PDCD6IP, ASCC1, SERPINB2, RPL6, GART, CCDC6, SYNRG, SCAP, CORO1B, ETV6, TPM1, UGGT1, DHCR24, PI4KB, FOXO1, LPP, PARD6B, ARID2, ZEB2, GSN, SLC1A5, ENO1, MYO5B, PPP3CA, VAV3, CEP20, YY1AP1, FGD6, RPS6, TBC1D2B, CLASP1, MAPKAP1, UHRF2, POLR2E, RNASE1, OTUB1, PLK2, ARL3, RPL8, GHITM, RPS14, RPL9, POLR2L, RAI14, TJP1, NT5E, MAGED2, SNX12, EHF, CENATAC, GPRC5A, FTSJ1, TSPAN17, RGS3, ACSL5, SGTA, SDCBP2, PIGO, BRWD1, CSRNP1, BSDC1, TGOLN2, SAA1, MT2A, UBA1, PLXNA3, IDH3B, PRKD2, OS9, NUDCD3, PLXNA1, SCLT1, SLC3A2, CIRBP, PLS3, TPD52, SAT1, CSTB, ARHGAP1, PGK1, SPRR3, RER1, MYO1D, LMO7, MAPK8IP1, CLCN3, CEP192, CHD6, ACOT13, MRPL32, MBTPS1, DNAJB11, BDP1, TUBB4B, KIF24, OLA1, PPP1CA, TMEM59, ECHDC2, FAT1, RPS8, STARD13, TMSB4X, RPL34, AP1B1, PLOD3, HLA-B, SLC39A6, NFATC3, RPS15, COPE, PHF20L1, ARHGDIA, RPS19, MRPL28, DSG2, ATP2C1, ARHGAP12, RTN3, SKIC2, YKT6, COTL1, ERRFI1, DENR, VMA22, MAPK6, CD69, LRIG3, GOLM1, TIAL1, CCL2, PACSIN2, STING1, RPL18A, PDHA1, CCDC117, CREB5, MCL1, PSAP, SPATA20, BSG, DENND1A, BRPF1, FAM53C, GMFB, RPS3, RPS16, EIF3F, MAP1B, SENP1, GLB1, ZNF92, PKNOX1, CHMP2A, RELT, GBF1, TUFM, PNPLA6, GRIPAP1, SPP1, GOLIM4, CCND3, CNP, YJU2B, RPL10A, ARHGAP5, GLRX, ADD1, PRRC2B, PTDSS1, TSPAN14, BLTP2, TTC3, SMNDC1, SBNO1, SPTBN1, SLC2A1, CA8, ARHGAP29, MTUS1, CD38, RDH11, KDM5A, CYB5A, HLA-E, MAN2A1, HLA-C, MYO5C, ATP1B1, SP110, PLD3, USP54, GANAB, RAB11FIP1, YWHAE, ALAD, SULT1C2, PPM1G, CCND1, CCL5, ZNF564, FURIN, PCYT2, UBA7, TNS3, ABAT, UQCRC1, DICER1, FUT8, TTYH3, PFN2, NAALADL2, PACS1, PRNP, MICALL1, PPP2R1A, C5, EFNA1, CENPB, TWF2, DHX37, KIAA1143, H2BC18, ABLIM3, PSMB10, EPC1, RND3, ACADVL, MYH9, MCM4, AAMP, LYPLA2, SLC25A11, RPS27, DAG1, NCSTN, DVL3, SULF2, RNASEL, DNPEP, TOR1B, PRRC2A, SP100, SUN2, TFDP2, TRPS1, ENAH, HSPA13, ERCC1, NIN, YOD1, SH3RF2, RPL23, PRSS16, RLF, CD81, IRF2BPL, DNMT3A, ARHGEF12, RPL27, TAGLN2, RAB40B, NBPF14, LONRF1, AP1S1, SMCHD1, RBL2, WWC1, CD2AP, USP11, SPAG1, MTFR1L, BTN3A1, RPS29, DERL1, TMEM179B, SYNGR2, MXD1, PRKCA, SHMT2, SMAD3, RNF41, FAHD1, PTGFR, SLC39A10, PNP, OGT, ADRM1, VASP, NCOA2, TSPO, SHARPIN, VDR, FBXW7, SLC12A7, IRF3, FCGRT, TPM2, NDST1, DIDO1, EGR2, TRAF7, STIM1, CSNK1G3, DCTN2, MNAT1, SIRPA, UAP1, BNIP3, PTEN, TAGLN, SDC1, KRT80, PROS1, EXOC7, RFFL, TMED9, SUN1, HMGB3, YBX1, ZNF532, SNX33, REPS2, RARB, SRSF6, CELF1, CMTM6, PCK2, HSD17B14, ARRDC3, SDE2, YES1, TYMP, EIF4A3, HIVEP1, ATF7IP, METTL5, SQSTM1, CPT1A, H1-3, CBX5, RPL28, TMSB10, SLC35F5, SNX17, STT3A, PDZD2, LRP1, ACTN4, IRS2, FTL, TXN, GRN, RBBP8, MAPKAPK3, PCYOX1, TOR3A, PFDN5, TRIP11, LNPEP, MAVS, NET1, SMAD7, BTG3, MANBA, PSMD2, UTRN, TMEM165, DDB1, CYBRD1, RNF170, MVP, MACF1, LEMD2, TIMP2, STK40, ATOSB, GIT1, BRCA2, NMI, LZTFL1, MKI67, MAFB, ANAPC5, PKN1, IL15RA, KIAA2013, STAT5A, CD59, H2AC20, LCOR, KRT18, PODXL, PCM1, CTSH, AMFR, MSN, SLC44A2, LMAN2, EXT1, NARS2, EGR1, ADPGK, RPL38, CORO1A, PTPN14, PPP1R9B, PPP1R15B, IQCE, ARL6IP5, SYK, LDB1, KDSR, CDC5L, TOB1, TRIM28, RECQL, ZC3H15, GINS3, HS1BP3, PPT1, CASP7, ARHGAP27, RPL37A, CDKN2B, CLCN7, CERK, PIK3C2A, ZFTRAF1, ICA1, KIF1C, MTHFD1, ODC1, PARP10, SNX8, PHF14, VPS26B, HSPB8, IARS2, SLPI, H6PD, NUDT5, RPL21, ITGB5, ASPM, PARL, CDC6, CD109, SIAH2, CEP70, GTPBP2, HEXB, LSM12, MCM3AP, DDA1, CHST9, MTCL2, ZMPSTE24, PCCA, AXL, CDC37L1, KRT8, KCTD5, FNBP1L, POLK, RPL19, NBEA, APRT, CSPP1, PPP6R1, NBEAL1, HEATR5B, ARID5A, CEP350, DCP2, NRP2, MGAT1, SEC61A1, MANF, FERMT2, NAA50, PTPN3, RAB7A, INPPL1, RPL35, TUBGCP6, PIGK, IL1R1, KRT17, ZSWIM6, AGPAT2, UBE2G2, AQP5, QDPR, TLN1, TRIM69, KRT19, FAF2, CTDSPL, PCDH1, POLRMT, HARS1, IFIH1, SP3, ANKRD12, NFE2L2, LMO2, ICAM1, TMT1B, DMXL1, NAGLU, ECHDC1, POLE, PLEKHB2, EPS8, DCTN1, EMC10, SREBF2, GOLGA4, CIITA, MAN1B1, PRPS1, MAN2B2, NHS, PLEKHG3, LSAMP, UBXN6, FLII, RETSAT, RPL7, BPNT2, TRIM24, MGA, PPIC, SORBS2, RPL23A, OAT, RPL36, PYGB, DHX38, TLK2, CPVL, ACTR1A, RAB3IP, RALGAPA1, RPL41, TUBA1B, NEDD4L, TTC39B, PTPRZ1, CD40, PHACTR4, NUMA1, JADE2, UPF1, TMEM41A, TCF12, CTNNBL1, ARHGAP26, IRF1, LEPROT, DPP3, SCNN1A, ABLIM1, STEAP3, AP2M1, PDGFA, CNN3, ADCY9, THBS1, CANT1, B3GNT2, RPL39, BICD2, VCPIP1, CTNNB1, QSOX1, CTSC, DNMBP, NUP205, TUBB6, BST1, NDUFS3, FN1, EMC4, CLU, FBRS, PIGR, ATP6AP2, EXTL3, LSG1, TWF1, SORT1, AARS1, CLPTM1L, TAB2, PTK2, ASAH1, RAB11B, SERINC1, MARK2, PHLPP1, MLEC, TRIM65, CNOT1, PLAG1, SERINC2, PRMT2, HOMER3, CEP85, WBP2, GRK6, UBE2E3, LRRC41, GULP1, CBX7, TCTN3, RPS13, PTPRF, XPNPEP3, MET, PIEZO1, BRD1, UBC, UBL5, IL4R, PFKL, RPLP0, FREM2, UAP1L1

Column: mmc5.xlsx-397_DEGs_in_PBMC_and_CSI-PBMC
Genes (392): YES1, EPPK1, ANXA5, CMAS, CD38, BTG2, UAP1L1, RRM2, SEC24D, CDC25A, STT3A, HMMR, TCEAL4, SCARB2, TK2, TTK, BCKDHA, TOPORS, MYO1E, VIM, CENPU, CDK5, ASPM, FHIP1A, EZH2, CDT1, MAPK12, GANC, CCDC88A, TPI1, SMTN, E2F1, MX1, SPAG5, RAD51AP1, BUB1B, CLTA, ABCB1, COPA, TNFSF10, GNS, FGD6, TRIM7, ZBTB43, CDCA8, MARCKSL1, CRY1, CAT, MRPL12, NLRP3, GINS2, PRDX3, PHLDB2, SERPINB1, SOX13, MYD88, CENPM, KIF20A, NCALD, RCAN1, SCD5, ATP6V0D1, NPC2, EIF6, LGALS1, YWHAG, CCT8, MED8, DHCR24, MYO10, ETS2, MYL6B, USP18, ACTB, POC1A, PCK2, MTHFD2, MTCH2, PLP2, AURKB, CTSH, ALDH4A1, AKR1C3, ATP6V1F, FOXM1, FBN2, TNS3, BZW2, ENO1, NME1, UNC5A, AURKA, AREG, DOCK1, NCAPH, SDC1, NDUFS7, TP53I3, CFH, SYNGR2, TWF2, TTC39B, CLIC1, BCKDK, TK1, STEAP3, HDAC9, SH3PXD2B, ORMDL2, MLF1, RPS6KA5, ARID4B, UQCR10, IKZF2, GM2A, SKA1, HJURP, PURA, CPNE2, HSD17B10, PLD3, KIF2C, PBXIP1, PSEN2, PARD6B, JUND, EPS8, BRCA1, KIFC1, C5, ESPL1, CLSPN, SULT1A1, UNC13B, GTSE1, GALNT2, CDC42BPA, CYBRD1, NCAPG, ESRP2, SQLE, EREG, RNASE1, PKP4, PLEKHG3, CYFIP1, TSPYL1, SDC4, PGD, ERBB2, CDCA5, BUB1, TIMP1, TROAP, CCR1, HEXB, POLDIP2, STAT4, TPM2, CDCA3, FN1, GRN, APP, AMOT, PPARG, TRIP13, PPT1, ASPH, BRCA2, UACA, JUP, SORT1, ORC1, CRTAP, AGRN, SPRY2, MFGE8, CEP170, PYCR1, AGFG1, GDF11, NUF2, LGALS3, EXO1, FBXO6, TPX2, SYK, EIF4EBP1, CTSB, KIF4A, COL6A2, TIMP2, MELK, TYMP, H2AJ, SH3BP4, CSTB, ANXA2, MYO6, CTNNA1, POLQ, SPTLC2, MYBL2, CYB5R1, TICRR, CDC45, PRSS23, DTL, DHRS4, HDLBP, STIL, PAPSS1, FKBP9, RPS6KC1, OPN3, MGAT1, ANKRD12, PNP, TYMS, LAMA2, AKAP12, BATF2, CORO1C, AKT3, COL18A1, CCL5, GGH, KIF11, DLGAP5, TMEM144, JAK2, S100A10, CCNB2, ABCD1, CKS2, IL18, CDC6, KIF15, MAFG, HMGB3, BRK1, KIF18B, GRB10, SMAD7, RHOBTB3, FADS1, MAPK6, MAFB, ARHGAP29, WNT7A, IL7R, KIF21A, CA2, CEBPA, SH3RF1, NCEH1, LMO2, SPR, LONRF3, ALCAM, S100A6, PRR11, CA11, MITF, DLC1, RBBP8, FTL, TSPO, CXCL1, LAP3, BMF, SLC1A3, PAX8, ZWINT, SLC1A5, LMNB1, SCD, CDC20, SYNE1, EXOSC6, ADAM9, SAPCD2, TMEM38A, TBC1D16, OAS3, CEP55, PLCD3, NDUFA8, DENND1A, BST2, CASP1, PPP1R26, GAS2L3, KIAA0930, ROGDI, DPYD, PTTG1, GLB1, TFDP2, MKI67, ZBTB20, ARHGAP24, ANLN, ITGB8, CRIP2, ICA1, CTSL, YWHAE, TOP2A, GRAMD1C, JDP2, PFN2, CDK1, CKB, AP1B1, RHEBL1, MCM2, FKBP5, ALDH3B1, EXT1, GLRX, GSR, PLK1, SPOCK1, AK4, IFNGR1, TSEN54, IFI35, ZNF365, BAHCC1, PTGS2, AK2, SLC43A3, SPATS2, MCM4, SNX8, RMI1, G6PD, ADAM22, CTSA, H1-10, ELL2, CIT, CTSD, PTGFRN, LDLR, ENO2, EPHB2, AGPAT2, CXCL8, FAT4, STARD13, PTPRS, CDCA2, NRIP1, HOMER1, CENPF, NEK2, SPATS2L, GPT2, BACE1, PSMB2, ZNF329, VDAC1, COMMD9, CDKN3, NET1, ETFA, SIAH2, PKM, CBR1, UBE2C, SLCO4A1, CCNB1, EHD4, SIL1, FZD2, UPP1, LDHA, CDKN2B, SNX3, SHCBP1, MYOF, BIRC5, CCNA2, IGFBP3, KIF23, DEPDC1B, KIF14, PLEKHB2, GADD45G, PLSCR1

Column: mmc5.xlsx-Regulators_SARS-CoV-2-Significant_regulators
Genes (57): CTCFL, TAF1, ESR1, MAX, ZNF274, TBP, TAL1, MEF2C, MXI1, TCF12, ETS1, NFKB1, BCL3, ELF1, SREBF1, CHD2, SP1, ZNF263, SIN3A, TAF7, GABPB1, STAT1, BRF2, IRF3, CCNT2, TFAP2A, PBX3, IRF4, E2F4, POU2F2, MEF2A, KAT2A, MYC, GTF2B, BATF, ZBTB33, ZEB1, IRF1, NELFE, ELK4, HMGN3, E2F1, HEY1, BCLAF1, TFAP2C, POLR2A, NFYA, STAT2, WRNIP1, BRCA1, FOS, BCL11A, GTF2F1, E2F6, SUZ12, GATA1, RFX5

Column: mmc5.xlsx-Regulators_SARS-CoV-2-BALF-PBMC
Genes (14): BRCA1, BCL11A, TCF12, IRF3, HEY1, RFX5, E2F1, SREBF1, KAT2A, MEF2C, ZEB1, ELK4, IRF1, MEF2A

Column: mmc5.xlsx-Regulators_SARS-CoV-Significant_regulators
Genes (64): BATF, GATA1, TRIM28, POU2F2, EGR1, SMARCC1, MEF2C, STAT2, E2F1, GATA3, USF1, GTF2B, CHD2, HMGN3, MEF2A, MXI1, BCL3, BCLAF1, MYC, ETS1, GABPB1, NFKB1, SP1, E2F6, IRF3, RXRA, EBF1, CTCF, ZBTB33, ZNF274, GTF2F1, EP300, REST, MAFF, RFX5, TAL1, ELF1, NFYB, KAT2A, TAF7, SUZ12, NFE2, IRF1, STAT1, E2F4, PAX5, BCL11A, TBP, CCNT2, MAFK, BRCA1, YY1, SIN3A, NFYA, HEY1, POLR2A, TAF1, ELK4, WRNIP1, NELFE, TCF12, ZEB1, PBX3, SETDB1

Column: mmc5.xlsx-Regulators_SARS-CoV-BALF-PBMC
Genes (19): HEY1, RFX5, IRF3, MEF2A, KAT2A, ZEB1, BCL11A, TCF12, GATA3, BRCA1, RXRA, USF1, E2F1, IRF1, MAFF, TRIM28, ELK4, EGR1, MEF2C

Column: mmc5.xlsx-SARS-CoV-2_Unique_Regulators-Unnamed_0; mmc5.xlsx-SARS-CoV-2_Unique_Regulators-Unnamed_7
Genes (8): SREBF1, TFAP2A, FOS, MAX, BRF2, ESR1, TFAP2C, ZNF263

Column: mmc5.xlsx-Cytokine_storm-CYTOKINE_STORM
Genes (13): CXCL1, IL6, IFNGR1, IL32, TNFRSF10A, TNF, IL1A, TNFAIP3, IL7R, TNFAIP2, CXCL2, CXCL3, CXCL6

Column: mmc5.xlsx-Interferon_signaling-Unnamed_0
Genes (55): IRF9, PSMB8, UBE2L6, OAS1, HLA-E, MX1, MT2A, EGR1, PML, MX2, HLA-DRB1, IFITM1, ICAM1, IRF7, GBP3, B2M, IRF1, UBA7, IFITM3, GBP1, SP100, IFIT2, ISG20, OAS2, OASL, TRIM25, STAT2, ISG15, EIF2AK2, IFI35, GBP2, IFI30, NEDD4, USP18, IRF2, GBP5, OAS3, RIGI, HLA-DRB5, HLA-B, HERC5, ADAR, CIITA, GBP7, IFIT3, IFI27, JAK2, SOCS1, XAF1, IFIT1, IFITM2, SOCS3, IFNGR2, STAT1, IFI6

Column: mmc5.xlsx-Interferon_signaling-In_CSI
Genes (40): OASL, HERC5, HLA-B, B2M, STAT1, HLA-DRB5, XAF1, RIGI, USP18, IFI35, ICAM1, PML, ADAR, IRF9, IRF1, ISG15, NEDD4, CIITA, SOCS1, HLA-DRB1, SOCS3, IFIT2, OAS3, IFIT3, HLA-E, GBP3, MT2A, MX1, IFI30, SP100, JAK2, EIF2AK2, UBE2L6, EGR1, IFITM3, IRF7, UBA7, TRIM25, STAT2, PSMB8

Column: mmc5.xlsx-eif2_signaling-Significant_Regulator
Genes (10): NFYA, IRF3, TAF7, HEY1, E2F4, SP1, TAF1, BRCA1, CHD2, RFX5

Column: mmc5.xlsx-eif2_signaling-IN_CSI
Genes (6): BRCA1, TAF7, SP1, IRF3, RFX5, CHD2

Column: mmc5.xlsx-Apoptosis-Significant_Regulator
Genes (8): SIN3A, MYC, GATA1, MXI1, E2F6, IRF1, E2F1, CCNT2

Column: mmc5.xlsx-Apoptosis-IN_CSI
Genes (6): MYC, E2F6, CCNT2, E2F1, IRF1, SIN3A

Column: mmc5.xlsx-Hypoxia-Significant_Regulator
Genes (7): GTF2F1, TAL1, TBP, POU2F2, TAF7, GATA1, NELFE

Column: mmc5.xlsx-miR429_targets-has-miR-429_Targets
Genes (747): CHD2, NUP160, PPFIA1, COL4A1, LIN54, BCL2L13, SLC19A3, CLK4, EREG, USP34, RABGGTB, SHCBP1, ENPP1, TMEM165, ADAMTS9, USP15, PDE4B, ZMYM2, MAP2, ZNF257, ASCC3, MTMR10, FBXO34, GART, RNASEL, AEBP2, LUC7L3, RLF, RIMKLB, EFNA1, CEBPG, KCNH8, FZD8, RIPK2, KIF14, QRSL1, PARD6B, CLDND1, GPBP1, OXR1, AMOTL2, ZFP36L1, PTPN2, RFX7, FRMD4B, CDKN2B, PSAT1, WDFY3, SMG1, CCNA2, RNF122, TMEM135, TBK1, ST3GAL2, SIN3A, EGR3, FRS2, ASH1L, OTUD4, ACOT7, LAMA4, PI4KB, RPRD2, RASGEF1B, ID2, CDKN2AIP, IL12A, DAPP1, HROB, SETX, CHORDC1, UBA6, USP18, CWF19L2, PISD, HSPA13, CHEK1, SEC24C, POGZ, WDR82, ERCC6, SGMS1, KLHL20, ACHE, TNFSF10, DCDC2, TNFAIP3, ZNF260, HSPB8, KIF20B, TGIF1, HLA-DPA1, KIF21A, TMPO, SHMT2, YOD1, GCNT4, CDC73, KLHL3, TIA1, FBXW7, ACVR1C, ADAM28, NUP153, MAML2, TTC6, TRAPPC6B, GPR180, C2orf42, ITCH, CAB39, CDK12, IL15, TRIM22, PPP1R10, USP42, ALKBH1, NOC3L, TBC1D22B, BHLHE41, RBM27, SEC24D, CTNNAL1, TJAP1, CDC27, NLRP3, RNF149, CAND1, ZNF217, RRM2, DUSP1, PMAIP1, RNF6, CCNL1, GSTCD, RMI1, THADA, MMD2, BRIX1, ZEB1, RBM15, SAMD9L, TRIM52, SAMD9, MIER3, SYDE1, MYNN, E2F3, RIMS2, DNAJB4, EGLN3, TET2, IER5, PELI2, FKRP, SUPT7L, ETV1, ARRDC3, KIAA0040, CCDC117, FNBP4, PARP9, ZBTB10, IRS1, ZFC3H1, NUP62CL, CKAP2, ZC3H11A, SNRPE, ANLN, E2F6, AFF1, GLUL, ZNF229, ZNF614, ZNF697, DMD, ING1, TRAF3, ARHGAP24, SIDT1, CDC14A, SLC5A5, MAST4, PPTC7, FNDC3A, MIER1, GLRX, AHR, CDK17, HEXIM1, REV3L, WDFY1, STAG2, HLA-DMB, TNRC6A, CEBPD, ACE2, LGALS8, GGA3, CEP350, EPS8, IKZF2, SNX16, LPAR1, IFT56, XPO1, CREB5, RAB27A, FOXN2, PCF11, NMI, CLASP1, EIF4A2, SIK3, CSNK1A1, LCORL, SLC4A4, PKHD1, DENND5A, TMEM229B, ZDHHC14, KIN, DDX60, SEC24A, POLQ, GATA6, CPNE2, PNRC2, IFNGR2, RANBP6, HELB, SLC10A7, TTN, ZNF841, MAP4K4, TSC22D2, BIRC6, GPBP1L1, C6orf62, SLC16A14, NAMPT, C21orf91, SUDS3, EPHA4, NEDD1, ZNF529, TRIP13, TTF2, TMEM41A, PSIP1, ZNF561, USP43, RASSF6, IREB2, CHSY1, BAZ1A, POLK, SMCHD1, USP28, PI4K2B, SPATS2L, WDFY2, BTN2A1, BUD13, DAPK1, SEC16B, TIFA, RBM43, HIPK3, GABARAPL1, MAP3K8, USP9X, KDM5A, IL6, NPC1, HLA-DRB1, CCR1, NUB1, UIMC1, ZNF567, CSTF3, ANO3, LMO2, BCL6, FLRT3, ABHD4, RIT1, RASGRF2, METAP2, PARP8, TOPORS, PLAA, IFIT5, NEK2, CWC22, ESPL1, NPR3, RAB3GAP1, QKI, ZNF93, NRBF2, SACK1D, HSPA9, CXCL9, CD164, SMC4, FGD6, DENND1A, PKP4, ZNF280C, CYTH1, ACVR2A, DENND4C, NR4A2, DIDO1, VAMP1, DMXL1, ELL, NCOA4, CASP1, KCTD5, ING3, ETV5, GLCCI1, CXCL10, GATA4, UBR1, VEGFA, CNOT4, ITSN2, CHSY3, SLC25A30, CLSPN, FERRY3, WBP4, CFH, ATF3, ANAPC7, TOPBP1, NFKBIZ, FNDC3B, SUV39H2, HAS2, FYTTD1, KALRN, FMNL2, STIM2, USP47, ZNF711, PDZD2, HMMR, ZNF263, RNF169, NIPBL, FSD1L, STK38L, FYN, ANO5, FAM161A, CHD9, PTBP1, RELL1, ZRANB2, PLXNA2, NUF2, ZNF267, HS3ST1, CEP55, ORMDL3, CKAP2L, CPEB2, RAD51AP1, AMBRA1, DERL1, RND3, ANKFY1, SPATA2, NCOA3, ZSWIM4, ATAD2B, MYO19, MTUS1, SYNRG, ZSCAN20, C3orf52, BTG3, KBTBD2, THAP1, HMGB2, STARD8, THG1L, TIMELESS, MED13, HAT1, ANKRD12, KIF23, IL7, PHLDB2, PCDH9, CBX4, SYNJ1, CA2, SHOX2, KIF18A, SP8, KIF24, NRP1, STK10, FOXO1, GRAMD1B, TNKS2, SLMAP, FBXO38, CYLD, RTP4, BZW2, ATL2, IRS2, C1GALT1, KDM6A, BLZF1, ZMYM4, GCNT2, SERPINH1, KLF6, SLC1A1, MTF2, DDX3X, PRPF38B, STARD13, FRYL, ATP13A4, TMEM38B, PTGER2, LPIN1, NIBAN1, CDK2, ZNF300, CERT1, ARHGAP29, ARHGAP17, SHROOM2, TRERF1, SIX1, RICTOR, MYEOV, ZNF207, CHD7, KIF11, RIPK4, NR3C1, RSRC2, SLC41A1, MAP1LC3B, ARID5B, ZC3H15, NEDD4, RARRES1, RGS3, PLCB4, SP4, ERRFI1, RNF111, AGFG1, STX16, MAGOHB, TTBK2, PPM1K, UVRAG, MAP4K3, NCK1, STX17, USP6NL, ARL4A, OPHN1, KIF13A, FMR1, GARRE1, PARP14, TXNL4B, PTGER4, BUB1, CNOT2, ZFPM2, SIAH1, DDX47, LATS2, LRCH1, SPRY2, ABCC9, CLIP1, SYS1, DDIT4, DAB2IP, SLC38A2, ZC3HAV1, PIGA, BLTP3A, IL6ST, MED8, SLC2A13, OAS1, PHF14, TUFT1, MLLT3, ZBTB33, CHD1, CELF1, TRANK1, ATF7IP, NFKB1, RIF1, GIGYF2, TAP2, PPP2R1B, CD274, ZFP36L2, LIMK2, ZNF200, TRIO, RP2, ZNF292, COG3, NCAPG2, KBTBD8, FBN2, CRKL, PIKFYVE, PROX1, NOD1, MKI67, FNIP1, RAB3IP, RAB3GAP2, KSR1, NBN, CDK1, NBEAL1, RFPL2, VLDLR, CTSC, NUMB, WFDC5, SPRY4, EED, RSAD2, RNF145, EIF4A1, WSB1, CSF1, RAB8B, MAP3K1, FUT4, NCOA7, CDCA4, HOMER1, SOAT1, SATB2, ACTN2, GJA1, MEX3C, ERAP2, MBNL1, SUB1, LIFR, NIPAL1, CREBBP, RTKN2, MYD88, IFRD1, MED12, MBNL2, HPS5, ASAP1, H2AJ, ZBTB35, EGR1, TRIM5, DNAJB5, SNX13, CLASP2, ZNF254, FXR1, RASGRP1, ZNF586, SOD2, PELO, IFI44L, SERTAD3, ABCA5, CCNC, CHD6, MAML3, CITED2, MIS12, SMURF1, GEM, AREG, PTPRZ1, VCPIP1, PTGS1, SNX25, IFIT3, KMO, TCP11L2, USP25, HBP1, DUSP8, USP33, YES1, MXD3, BRWD3, TINAG, CCNT2, MTAP, SHROOM4, VEZF1, PSPH, DCP2, FUBP1, TBC1D23, WDR48, ESCO2, PPIL4, DTX3L, ATXN7, ZNF382, MED1, ZEB2, ZNF654, OAS2, PGAP1, BMS1, DEPDC1B, PRPF38A, CA8, PLK2, GPCPD1, FAM169A, TINAGL1, DLC1, CEP152, ZNF143, MBD5, UBP1, CTDSPL2, PRDM1, CDC42EP3, ZNF532, FSCN1, NCEH1, CHRDL1, HIVEP2, LYN, TCF12, SCN3A, SPAG9, ARID4B, OGT, KCNJ15, PSMB10, RBBP6, DLST, UBR4, KYNU, GABPB1, FANCI, SCML1, ARID1B, IFIT2, FAM13A, VEZT, ZBTB38, RELT, PTGS2, BDP1, ANGPT2, ADIPOR2, PCM1, PSMD11, B3GNT2, PKHD1L1, BAG4, USP53, GALNT3, FNTA, RAPGEF2, ZNF274, S1PR3, GNB4, KLHL29, OTUD7B, BAZ2B, NRIP1, KLF4, ZNF317, BRCA2, TAOK3, LRBA, ACTR3, MAP4K5, GORAB, MORC3, ETS2, PATL1, FANCD2, KLF10, WIF1, HK2, SNRK, EIF2B5, SYTL5, MED13L, INTS6, USPL1, PDLIM5, TESK2, ENDOD1, MSL2, NBR1, PLCH1, UBQLN1, JUN, IMPA1, ALPK1, ATAD2, RABGAP1L, ATG12, DUSP4, ZFX, SSH2, XRN1, CNKSR3, CEP70, STYK1, MAP3K5, HNRNPC, EPC2, SEC23A, TNPO1, KLF3, PIM3, GPATCH8, JAZF1, SLTM, GRB10

Column: mmc5.xlsx-miR429_targets-IN_CSI
Genes (570): ERRFI1, E2F6, NCK1, PKP4, NCOA3, HMGB2, MAP4K4, STK10, SUDS3, ZEB1, ETS2, NOC3L, TMPO, ZNF93, QKI, KIF24, RP2, PCF11, CDC42EP3, ARID4B, EREG, ARID5B, KBTBD2, DNAJB5, BCL6, ANAPC7, SNX25, MBD5, GCNT2, THAP1, DENND4C, NEDD1, MSL2, DDX60, PI4K2B, UBP1, CPNE2, ACHE, MTUS1, ACOT7, NCOA4, SMC4, SEC24D, ASAP1, IFIT3, PDZD2, BIRC6, HLA-DPA1, NLRP3, PLAA, THG1L, SLC38A2, RNASEL, TRIP13, CHD2, SIX1, MYNN, CDK2, HSPB8, RAB3IP, TCF12, ACVR2A, UBA6, STARD13, FNDC3A, DAB2IP, WDFY1, RAB27A, AGFG1, ZRANB2, CDC73, WDFY3, OTUD7B, POGZ, RBM27, TXNL4B, FNTA, IFT56, ZNF280C, GEM, USP18, EIF2B5, SHCBP1, TRAF3, CHSY3, ZNF697, MAP2, ANLN, MED1, HSPA13, NEDD4, B3GNT2, SLTM, ZEB2, ANKFY1, CTNNAL1, CHORDC1, MYO19, DDX47, GPR180, HEXIM1, USP33, ANO3, SLC41A1, PPIL4, IREB2, NCEH1, LMO2, BTN2A1, FUT4, NEK2, ZFP36L2, CLIP1, MBNL1, PCM1, BRWD3, USP9X, CNOT4, PGAP1, USP25, BHLHE41, WDR82, USP42, SATB2, H2AJ, POLK, SACK1D, AMBRA1, PTPN2, PSMB10, WDR48, TNPO1, SPAG9, TJAP1, MAP1LC3B, RAB3GAP1, TNFSF10, SNRPE, ASH1L, MAGOHB, OGT, ID2, CFH, PLXNA2, HNRNPC, CA8, NUP160, ENPP1, MED13L, CEP70, PHF14, IMPA1, TRAPPC6B, BAZ1A, TRIM5, DUSP1, REV3L, NRP1, HPS5, USP34, ZBTB10, KALRN, FBXO38, COL4A1, FNDC3B, KIF21A, TNRC6A, RRM2, SEC23A, AEBP2, GLRX, HMMR, TAP2, ZC3H15, PARD6B, PDE4B, RICTOR, HELB, PELO, KLF3, ATF7IP, LGALS8, RGS3, FOXO1, CSF1, FAM161A, CCR1, ATAD2, METAP2, AMOTL2, ZNF292, CNOT2, CDC27, CERT1, STX16, CYLD, CSTF3, RABGGTB, NRBF2, MTMR10, ASCC3, ANKRD12, RAB3GAP2, MKI67, CSNK1A1, SOD2, BAZ2B, SHMT2, USP15, DNAJB4, CDK12, EGLN3, CDCA4, EIF4A2, MAP3K8, CDC14A, TNKS2, TIA1, CLK4, DIDO1, RIPK4, PROX1, USP6NL, CRKL, RNF111, PTBP1, NFKB1, CCDC117, PLK2, NUF2, HLA-DRB1, CEP152, ARHGAP29, IKZF2, RMI1, XRN1, SPATS2L, MED13, JUN, COG3, TBK1, NCAPG2, TTN, RND3, SYS1, ZNF317, IL6ST, POLQ, NUB1, CDKN2B, LAMA4, SEC24A, KIF11, GORAB, PPM1K, PTGS2, PCDH9, SIK3, RIT1, SPRY4, PRPF38B, LPIN1, KSR1, CCNT2, KIF18A, MYD88, GNB4, LIFR, RAB8B, KIF20B, CDK17, LYN, RBBP6, SUPT7L, EFNA1, ARHGAP24, OTUD4, PI4KB, MBNL2, CASP1, DMD, RFPL2, PATL1, BLZF1, DLST, CCNA2, ARRDC3, CHD6, IFIT5, XPO1, BTG3, HIPK3, FRYL, AREG, ETV5, PHLDB2, TRIO, E2F3, OXR1, CLDND1, NRIP1, GRAMD1B, RIF1, RPRD2, ZBTB35, NUP153, THADA, KLF10, AHR, HBP1, PPP2R1B, BAG4, CEP55, MAP3K1, BUB1, SLC16A14, SNX16, MAP3K5, RNF149, CHEK1, CKAP2, YES1, USP28, ITCH, CHD1, FYN, GIGYF2, VEZT, SPATA2, MED8, GABARAPL1, SEC24C, DEPDC1B, AFF1, IL7, FNBP4, LPAR1, FANCD2, IFIT2, TINAGL1, GATA4, ZNF217, DCP2, ZMYM2, RBM15, ACE2, ZC3H11A, SYNRG, PPP1R10, RLF, ACTN2, TGIF1, KIF23, BUD13, BLTP3A, RAD51AP1, HAT1, FBN2, ZNF207, TMEM41A, IFRD1, CWC22, HOMER1, IRS1, KYNU, KLHL20, KIF13A, ZNF561, CNKSR3, NMI, MIS12, ESPL1, ING3, PDLIM5, CHD7, PNRC2, TSC22D2, DMXL1, PTPRZ1, DLC1, CHSY1, USP43, NIPBL, FYTTD1, UBQLN1, ERCC6, FSCN1, CWF19L2, KLHL3, CLSPN, FBXW7, VEZF1, NFKBIZ, LUC7L3, ARHGAP17, CELF1, GLUL, CDKN2AIP, PSIP1, CBX4, FXR1, KDM6A, ORMDL3, USP47, RAPGEF2, GPBP1L1, CEBPD, BDP1, ZNF263, FAM13A, GART, NBR1, PMAIP1, MTAP, PSPH, VCPIP1, PSAT1, ING1, TOPORS, RIPK2, YOD1, SOAT1, SUB1, UIMC1, GPATCH8, JAZF1, SP4, RELT, TNFAIP3, PRPF38A, TOPBP1, VAMP1, FUBP1, MLLT3, ZMYM4, ENDOD1, PSMD11, ZNF532, PARP9, MORC3, TBC1D23, CTDSPL2, SLC25A30, FMNL2, NR3C1, NBEAL1, CREB5, EPHA4, ELL, SLC1A1, ZBTB38, KDM5A, ADIPOR2, MED12, ZNF711, ZFC3H1, SMG1, NUMB, NOD1, GJA1, TIFA, PISD, HSPA9, ZSCAN20, WDFY2, ATXN7, GRB10, FGD6, UBR1, SUV39H2, ZBTB33, MIER1, ITSN2, CTSC, FNIP1, TTF2, SETX, UVRAG, WIF1, ZFPM2, CHD9, TMEM165, IL6, UBR4, FRS2, ETV1, EPS8, FKRP, FMR1, NAMPT, BRIX1, NR4A2, TUFT1, SMCHD1, PPFIA1, BRCA2, ARL4A, RANBP6, SSH2, STIM2, FANCI, TAOK3, CDK1, SPRY2, RABGAP1L, TIMELESS, SMURF1, CEBPG, VEGFA, SIN3A, ATL2, IRS2, SAMD9, LATS2, CYTH1, LIN54, KLF6, CA2, ATF3, DERL1, CAND1, EIF4A1, IL15, CLASP2, KLF4, LCORL, SLMAP, WBP4, RSAD2, CEP350, EED, BZW2, CREBBP, HLA-DMB, DDX3X, DTX3L, SIAH1, CPEB2, TBC1D22B, CLASP1, STAG2, SERPINH1, NPC1, EPC2, TMEM135, KIF14, ARID1B, GPBP1, ZC3HAV1, ATG12, RNF169, DENND1A, KIN, SYNJ1, GGA3, ZNF257, CITED2, GABPB1, INTS6, CAB39, CD274, DAPK1, RASSF6, ACTR3, HK2, ESCO2, KCTD5, CCNC, MTF2, EGR1
